Gene lists read by software from the paper's tables and supplementary files (Rummagene). Names were converted to human gene symbols, whatever the organism studied; row order is not kept.

Genes (6): GAPDH, CD86, CCL2, IL6, CD80, PTGS2
Column: 3979352.f1.docx-0-Gene
Caption: Table S1: sequence of the primers used for quantitative PCR. Figure S1: effect of sublancin on the production of cytokines (A to C) and nitric oxide (D) from RAW264.7 cells and mouse peritoneal macrophages (P-Mac). RAW264.7 cells and P-Mac were treated with sublancin (0-200 μM) or LPS (1 μg/ml) for 24 h. The data are expressed as mean ± SEM (n = 6). Significant differences with control cells were designated as ∗P < 0.05, ∗∗P < 0.01, or ∗∗∗P < 0.001. Figure S2: the mRNA expression of inflammatory factors (A to E), chemokines (F and G), and costimulatory molecules (H and I) in RAW264.7 cells and mouse peritoneal macrophages (P-Mac) treated with sublancin. RAW264.7 cells and P-Mac were treated with sublancin (0-200 μM) or LPS (1 μg/ml) for 12 h. The expression of target genes was detected by real-time PCR. GAPDH was used as an internal standard for normalization. The values are presented as mean ± SEM (n = 6). Significant differences with control cells were designated as ∗P < 0.05, ∗∗P < 0.01, or ∗∗∗P < 0.001. Figure S3: sublancin activated RAW264.7 cells through TLR4 signaling pathways. (A-C) Sublancin-mediated mRNA expression of cytokines via TLR4. RAW264.7 cells were pretreated for 3 h at 37°C with the TLR4 inhibitor TAK-242 (20 μg/ml) before stimulation with sublancin (100 μM) for 12 h. LPS was used as a positive control. The cell pellet was used to determine the mRNA expression of target genes by real-time PCR. Data are presented as mean ± SEM (n = 4). Compared with the sublancin-treated cells, statistical significance is shown with ∗∗∗P < 0.001. Compared with the LPS-treated cells, statistical significance is shown with ###P < 0.001. (D–F) Sublancin-mediated mRNA expression of cytokines depends on ERK1/2, p38, and NF-κB activation. RAW264.7 cells were pretreated for 30 min with the ERK1/2 inhibitor U0126 (10 μM) or the p38 inhibitor SB203580 (20 μM) or pretreated for 1 h with the NF-κB inhibitor Bay11-7082 (5 μM) or the JNK inhibitor SP600125 (20 μM) and then stimulated with sublancin (100 μM). After 12 h of incubation, the cell pellet was used to determine the mRNA expression of target genes by real-time PCR. Data are expressed as mean ± SEM (n = 4). Significant differences with the sublancin-treated cells were designated as ∗P < 0.05, ∗∗P < 0.01, or ∗∗∗P < 0.001. (G) Sublancin induced the phosphorylation of p38, ERK1/2, and JNK through TLR4. RAW264.7 cells were pretreated for 3 h with the TLR4 inhibitor TAK-242 (20 μg/ml) before exposure to sublancin (100 μM) for 30 min. Whole protein was extracted, and then phosphorylated p38, ERK1/2, and JNK were analyzed by Western blot. The figure shown is representative of three independent experiments. Figure S4: no difference in T cell frequency or cell number was observed in MLNs 72 hours after infection among the different treatments. Mice were orally administered with sublancin (0.6 mg/kg or 1.2 mg/kg) for 14 consecutive days before infection. Phenotypic analysis of single-cell suspensions collecte [...]

Paper: PMC6754899
